Paper: PMC4859332 (part 1 of 5)
Gene lists read by software from the paper's tables and supplementary files (Rummagene). Names were converted to human gene symbols, whatever the organism studied; row order is not kept.

Column: mmc1.xlsx-human_SIG-pDC
Caption: Supplementary material
Genes (467): SPDL1, COBL, TMEM63A, PIGN, TAX1BP3, TCL1B, ARID3A, EFHC1, ANKRD36B, CLC, LRRC36, SLC9B1, NLRP2, NIBAN3, TCL1A, DSN1, ATOSA, ITM2C, B4GALT1, PI4KA, FANCD2, PROC, CDHR5, FMNL3, SNAP91, PACSIN1, SLITRK5, CA8, LDOC1, TRIM63, GPM6B, CUX2, CAND2, GTPBP3, SMC6, ZDHHC14, NRP1, STOX1, PALD1, FCRLA, SLC2A1, CENPV, PLS3, CRYM, KCTD5, NOP56, CBLB, TTC13, CCDC191, FANCI, HIGD1A, STT3A, NEB, AMN1, IRF7, C1QTNF6, DHRS7, LHFPL2, RALGPS1, CXCR3, DRD4, NIPAL3, ADGRG5, SEPHS1, AEBP1, AQP3, FAM81A, AJAP1, RMDN3, TLR9, LIME1, RAB40B, LSS, DHFR, SMARCAL1, C1QTNF3, RPS6KL1, PAQR6, HSP90B1, CDH1, PIGF, BRAF, DIPK1B, BEX4, VEGFB, MYL6B, EPS8L1, SCN9A, PDCD4, SLC4A3, CCDC183, RUNX2, ARMC5, ZFYVE26, TUBB6, SIGLEC6, ALG9, SMOC1, PPOX, ALOX5AP, OFD1, TARBP1, PRKD1, E2F5, SYCP2L, LTB, POMGNT1, NGLY1, MSRB3, ARPP21, NOTCH4, DERL3, FBXO15, USP24, RGS7, OR3A3, CCDC138, PCNT, PTK7, KCNK10, DCHS1, HLTF, SETBP1, UNC93B1, PHEX, FCHSD2, SUV39H1, DUSP28, STK32B, ST6GALNAC4, PAFAH2, DCK, NFX1, APP, NME8, BAIAP2L2, GGA2, LEMD3, TNFRSF21, CDC14A, ZDHHC17, CYYR1, HEMK2, SRPRA, ACSBG1, PTPRM, VAMP1, ERN1, KRT5, CHST12, TXNDC5, MAGED1, PGBD1, SLC23A2, ASIP, NTM, SYS1, CPS1, AKR1C3, CREB3L2, SEC31B, CYP2J2, CDYL, SPNS3, LILRA4, LOXL4, TSPAN3, SGF29, SCAMP5, AVEN, ZNF521, EPDR1, WDR6, VEZF1, UHRF1, ETS1, MMP11, TUT4, PDXP, KLHL3, MTMR2, BEND6, SLC7A5, ZNF556, BLK, RASD1, POLB, ZNF337, ABHD17B, CCR3, CADM4, SEC61A1, SERPINI1, UBQLNL, MOXD1, ARRDC5, TSPYL2, DACH1, COL24A1, KCNA5, CD7, ARF1, SPOCK2, AMT, NUMA1, UBE2E3, P3H2, ISCA2, CDCA7L, STK11IP, DAPK2, NIPA2, MME, CCDC14, TLR7, REXO2, IPO4, STRBP, CTSV, BCL7A, KCNH8, KPTN, CLIC3, PTGDS, SRPX, TP53I13, VASH2, RIMS3, PFKFB2, FEZ2, DCPS, TSPAN31, AHI1, ATP2A3, TMEM50B, PMEPA1, FKBP11, DAB2, GFI1, MYBPH, SCML2, PLAC8L1, BCL11A, SLC35F3, ELL3, EVC2, DYRK4, RTKN, SIDT1, BTAF1, ADAM11, PAPLN, CCDC102A, ZNF789, LCNL1, ENPP2, CCDC50, FBXO16, LCN12, HPS4, POLM, ZKSCAN4, TCF3, IGF2R, B3GNT6, ABHD15, MAG, ULK1, CD2AP, NUCB2, TPM2, CHAF1A, CHAD, BCAS4, MDC1, UGCG, ESR2, GAPT, MNAT1, ADAT3, LTK, MMP23B, FAM43A, WNT10A, GARNL3, GRB14, DNHD1, VIPR2, TM7SF2, KLHL13, IFNLR1, PRMT7, SFTPA1, STAP1, SUSD1, CLEC4C, NEK8, PRKCB, TMEM53, CLN8, SMPD3, RWDD2A, CUEDC1, GNMT, GSK3A, MYB, SDK2, ZNF558, IQSEC3, KCNK1, TSPAN13, GAL3ST4, LRRC26, OIP5, CNTNAP1, PCM1, LRP5, DDB1, IGFBP3, GLCCI1, KRT73, BLNK, MGAT4A, YPEL1, ACTR6, KANK1, RELN, RAD51AP1, TNFRSF17, JCHAIN, IDH3A, SSR4, KAT2A, RAB15, USP11, TFIP11, SLC39A6, MAP1A, HINT2, PCSK4, SPON2, GZMB, TACC1, TCF4, EPHB1, ZNF589, PRDX6, TRPV1, CIB2, SNRPN, MMRN1, ITCH, OGT, HHAT, MYH11, CPLX1, HYI, NLRP7, SELENOS, ZBTB26, CLEC2D, GGH, PHB1, RSPH1, MEF2D, PPP2R1B, TGFB3, ADD1, GINS3, SUPT3H, ATP13A2, CYB561A3, COBLL1, HADH, NPC1, SHD, PCED1B, SERPINF1, SEL1L3, NFATC2IP, PLEKHG4, SCT, CTNS, SLC47A1, PARP15, TMEM98, ODF2L, SLC20A1, POU4F1, RUFY4, RDH5, PTPRCAP, ITGAE, CD320, CHD9, AACS, GLT8D1, TSEN54, OBSCN, STAMBPL1, ZFAT, SLC35H1, LCT, CFAP251, TMEM109, RPS6KA4, SLA2, PLP2, MAPKAPK2, TRO, SPIB, IGFLR1, P2RX2, GPX7, DPPA4, PLVAP, POU3F1, RRBP1, ZMYND11, ARK2C, PGM2L1, MYL11, IL3RA, RECQL5, SLC2A8, PLAC8, KCNK17, SPCS1, CDK5R1, MYH3, SEMA5A, CNTFR, ANKRD46, SELL, CD164, PTCRA, NR5A1, CARMIL2, KIF26B, COX11, A4GALT, GLRB, ZNF529, PHACTR1, RPP25, PARP10, SCYL3, ZXDA, DTNBP1, SIRPG, STMN1, SLC23A1, GGT1, MRPL36, TATDN3, CMTM3, TEX2, FHL1, CYP46A1, ARHGEF4, C4BPB, ALDH5A1, LY9, FLNB, TRIM51, USF2, CARD11

Column: mmc1.xlsx-human_SIG-SK_LC
Caption: Supplementary material
Genes (219): IL32, ITPA, NEK7, MICAL2, CPEB2, F10, GJA1, GRSF1, POTEM, ALG2, KCNRG, SCD5, MSMO1, PIK3C2A, DPYSL2, SYN1, F11R, TOR1AIP2, CHKA, ACVR1C, ANK3, ADGRD1, BTN2A2, DBI, RASSF2, MBNL1, NAT1, AP1S1, LPAR1, CYLD, PPDPF, RUFY3, RASSF4, NUB1, EBP, LY75, EYA4, RCL1, ALDH1B1, UBD, SLC38A1, APOC1, RGPD5, NRBP1, CDC14A, REXO4, ENSA, RHOF, PDCD10, PRSS3, CASP2, HLA-C, CLPTM1, TBCEL, RNF38, HMGN3, MAT2B, CARD14, TUBA3E, CHTF8, CNN2, MCCC2, PIK3CA, CYP11B2, CFL1, ATF7IP, NRAS, ANKRD36, CMAS, FOXN3, SQLE, TRAPPC6A, PSMC4, RAC1, OGT, TJP1, ZNF528, RPAP3, THRAP3, DCAKD, FBN1, PLEKHM3, ABCA5, AKT2, ABCB10, ZNF93, NRCAM, DERPC, BET1, ZMAT3, CDC123, IL6ST, SPAG16, VPS41, MRPL41, ACTR3B, ARID1B, TIPE3, KIF21A, COCH, ADAM12, MGRN1, NUP98, FOXK1, RCBTB1, PPP2R5D, PILRB, ST8SIA1, H2BC5, NME2, TBCB, CETN2, RASGRP2, IKZF2, ACOT7, CDKN2A, MINK1, AGFG2, MIIP, MYO6, BRCA1, MTA3, DUSP10, ACOT13, TSPO, FAM171B, KIFBP, FCGBP, GPR65, PDLIM5, YWHAZ, PDCL3, MAPKAP1, FKBP1A, CTTN, MARCHF2, JUP, UBA3, NPTX2, ACAT2, GFM2, NR4A3, CELF2, PDGFA, KLC2, DNAJC11, CDKN2B, CCNC, DUSP22, MAP4, MED10, HIPK1, OLFM2, ACADVL, SNURF, JPT1, AGK, UBE2E1, WDR18, FBXO46, PPP2R3A, ATL2, DCAF6, DSC2, AXIN2, CARMIL1, MARVELD2, POTEE, CD86, CSNK1G3, GTF2I, BCL2L11, PIAS2, TNFSF4, CD207, ZBTB10, SLC4A7, NR1D2, NID2, PSD, ADD3, PICALM, TENM2, PRKAR2B, PZP, FARP1, IFT38, TTYH2, ABCC4, RAPH1, NOS1, LSP1, RAB11FIP1, NDUFA3, TMEM169, MCC, NET1, SF3A3, WDR33, MALT1, CHD3, FIS1, TMEM200A, GALNT2, GALNT11, ACTG1, GCNT2, H3C14, FNBP1L, TCF20, TMEM14B, LYST, CDC42, MTARC2, STARD4, PSIP1, FSD1L, MRPS12, TRAF5

Column: mmc1.xlsx-human_SIG-DC_vs_Mo_Mac
Caption: Supplementary material
Genes (683): TMEM156, PLEKHA5, P2RY10, SPRED2, UCK2, DHRS3, CCDC92, LIMCH1, OTULIN, TAMALIN, SLC38A1, SERPINB1, STAT5A, MAP4K4, HLA-DRB4, TENT4A, TPD52, TRPM4, S100A3, MTMR4, ACOT9, HLA-DQB2, CD1E, TRADD, CADM1, ADAM19, DEPTOR, MTMR1, ST7, ETS1, RTKN, ERMP1, HOMER2, VMO1, TLCD1, HMGN1, TMEM39A, GLS, CYP2E1, BAIAP2L1, HACD2, ABHD15, RASAL1, RGS11, SLC2A1, CAMTA1, TOP2A, ZNF532, ANKRD36B, BCL2, NCOA7, B4GALT5, TLCD5, NLGN2, UAP1, SCARB1, PRMT2, HPGD, IL2RA, TRIM69, HLA-DRA, ARHGAP10, PPRC1, CDS1, SOBP, RAB30, PON2, AKAP12, INF2, NET1, DUSP2, FMNL3, HMGCS1, CEP43, COL24A1, HES6, H2BC12, ABTB2, SRGAP3, NCALD, NR4A3, TRAF1, NCCRP1, STARD7, DSE, CYYR1, CSF2RA, CARM1, CCM2, PANX2, KIF2A, ZNF256, BCL6B, ROBO1, SH2D3A, TENT5C, SLC15A4, EDEM1, TTYH2, CD59, DUSP14, MARCKSL1, GPRC5C, SLC5A6, TFG, SPATS2L, CALCA, PPP1R16B, CXCR4, PPP1R14B, SLAMF7, ALPK2, CBX6, HINT1, RPL7A, CYB5A, SQLE, CCND1, BMAL2, PRC1, NFE2L2, HLA-DQB1, OCIAD2, KIAA1671, KLHL3, KTN1, MYOM1, NCK2, TOP1MT, CDH2, MALT1, ECHDC2, WDR33, GADD45A, MAP3K14, GABPB2, ISG15, TAP1, HDGFL3, SCHIP1, ISG20, PATJ, CDC42SE2, HLA-DQA1, WASL, TUBB2A, MRTFA, ST8SIA4, BCL3, RAB4B, TMEM45A, YWHAQ, CDK6, TXNRD1, HLA-DPB1, IDS, EEF2K, ZHX2, SLC35F2, XYLT2, SPNS3, CD40, WEE1, BTN2A2, CD5, ITPR3, ABCA7, CDCA7, CRIP1, RAB5B, SLC44A1, PLEKHG2, PGM1, GCSAM, CST7, JADE3, PTPRK, CCR6, GPR183, TARS1, CLEC16A, PPEF1, DBN1, TMEM97, AMY1A, RPL23A, ARL5B, YME1L1, PDXP, BEND6, ZNF260, KCNK13, PIM3, CLDN1, IGSF3, PICK1, BATF3, ANKRD20A1, SULF2, SLC9A7, EIF4ENIF1, CSNK1E, SYTL3, INTS3, CCDC102A, SLC25A20, PLAT, GSTM2, TACSTD2, FLNB, TBC1D13, JOSD1, ESAM, BMP1, FUT7, PTTG1, PLPP1, GSN, PRMT1, SYNGR2, CD8A, ST14, EEIG1, APOO, PRKCA, TNNT2, RAB9A, CCDC28B, CDYL, MICAL1, ZNF366, TTF2, ALOX5AP, VEZT, TM4SF5, RIMS3, GZMB, LRP8, BZW2, METTL1, CEP68, HLA-DOA, CUL1, MCM4, MBOAT2, TM7SF2, NIBAN1, UVRAG, TWSG1, MAFF, ZNF250, TLR10, MVB12B, UST, EED, ALDH5A1, EEF1AKMT3, ADORA2A, PIM1, VPS8, UPB1, KPNA2, FOXD4, DNAI3, CYP2S1, ETV3, PPM1J, TMEM131, CDCA5, SLC25A4, BTLA, SHISAL1, NABP1, SCN9A, ABLIM1, PEA15, EDF1, HLA-G, LY9, KCNN1, MCOLN2, CCDC50, PRR14, MAP3K13, CRIP2, NAV1, SEC61B, PELP1, BCAT2, GRIN1, ACAP1, GPR146, GRIN3B, ZNF789, CBR3, PLK4, ADCY3, TIMM17B, CD200, ACP6, CKS2, FUT8, SLC37A1, TCFL5, ZNF296, CYRIA, TNFRSF9, FCER1A, IDO2, MAPK9, SEMA7A, CASZ1, PPA1, CLIC2, TRAF5, PNMA1, N4BP2L1, GNA12, SIK1, PDLIM1, GNG7, VEGFB, TIFAB, MAP3K6, PTMS, DPH5, BCL11A, HLA-DOB, MPP3, GPER1, ATP1B1, ITM2C, MEF2D, CDX2, SMO, RAB11FIP3, NIPA1, CNN2, HSPA4L, AEN, RFTN1, KDM2B, HTR3A, CXCR5, SLC7A11, GOLGA8B, RAB7B, ZNF627, TSFM, MXRA7, CTTNBP2NL, BRI3BP, USP12, LMNB1, SH3PXD2A, H2BC5, PMEPA1, GPR132, CDC20, RGS1, TRIP10, HNRNPDL, GNL3, DHTKD1, PLEKHA6, GJC2, TOMM34, GAS6, ANXA3, CIB2, CMTM8, ATG10, SEL1L3, H4C3, CD1B, BMF, CD70, ZNF544, DENND5B, ZBTB32, ARHGEF35, ATF5, SPIB, DNAJC9, LGALSL, TNFRSF11A, THBS2, CDK2, BMP6, HLA-DPA1, RAB3IP, RUBCN, SIAH2, ITGB7, RUNX2, DNAI2, ARPP19, DCAF6, BACH2, CXCR3, GSTM4, GSTM1, LMNB2, OFD1, CARMIL2, AMY1B, FLT3, RAB15, CDR2, SHANK3, DGKA, NCKAP5, ENPP2, CCNB1IP1, LAYN, PPP4R4, ENPP4, SLCO5A1, LAMC1, UBXN2A, MACROH2A2, SYN1, DHCR24, ID2, AMY1C, GPR55, AK3, PPY, SDHA, CENPV, RUFY3, ZNF827, RANGAP1, IL32, TSPAN13, SERPINF2, GPBP1, CERS6, PVR, TBC1D4, DNASE1L3, VAC14, DPP9, CIITA, LAMP3, STRBP, CTPS1, PMEL, PTGES2, BASP1, IL18RAP, PHTF1, CCL22, KATNAL1, NXN, ASMTL, GFPT1, RALA, IL18R1, CD80, LAMA5, BRPF3, ZER1, TP53I13, REPS2, FGFR3, MYO9A, FBXO2, PPP1R14A, IL4I1, CD83, CLEC4C, PTPN2, MTHFD1L, ACTN4, ASNS, LAD1, AHI1, RCAN3, NAPSA, LRRFIP2, HYAL3, FNBP1, ANXA6, CD1C, PM20D2, LRRK1, IFNLR1, MMP25, SCMH1, CLEC9A, ATP2B4, ARHGAP22, ETV6, DBNDD1, MCM5, RELB, SMARCA5, GNG4, PIM2, EPCAM, PROC, PARM1, EPDR1, PBX3, GLDN, APOL2, MSLN, H2AZ1, MGAT3, CRACD, EZH2, CFB, HMG20B, ATXN1, SOCS1, MCM2, PDCD1, CARD11, ZNF135, IRF4, MAP4K1, COBL, TRIM46, MSMO1, DACT3, NBL1, ADCY6, SHPK, ENTPD7, CCR7, ENTHD1, ZBTB5, ZBTB46, UBQLN4, AXL, ANK3, NT5DC3, OXCT2, BEX2, MTHFR, SPATS2, PRODH, PADI2, MCM6, MMP11, FAM81A, SCARA5, UGCG, TMEM184B, UPF2, FBLN2, GPR160, RAP1GAP, BCAS4, NDE1, SERPINF1, LAG3, HLA-DRB3, CD2, SDS, DRD4, DRC9, NIPAL3, INSM1, WDR59, NUSAP1, TAP2, GHRL, TCEA3, MND1, FOXD4L1, CCDC106, CXXC5, CCNYL1, ASAP2, GSDMB, TGFA, REPIN1, MCCC1, IAH1, PKIB, SEC61A2, BIRC3, PTPN1, CTPS2, UBE2F, TMCC2, NOXO1, CD74, EEF1A2, CACNB3, ALCAM, RAMP1, CHD7, CCND2, RNF145, TUBB2B, PAF1, SOCS2, WHAMM, STMN1, GABARAPL2, EGLN3, TSPAN33, LRRC42, MMD, IGFLR1, ZMIZ2, CDH1, IDO1, ABRAXAS2, NDRG2, ZSCAN18, FNBP1L, PSD3, ENPP1, PABPC1, KIFC2, ZBTB33, NFKBID, TLCD3A, PCED1B, DAPP1, AUTS2, CDKN1A, NME4, OAT, POGLUT1, ENO3, MOCOS, SPECC1, SLC4A3, KLF8, PNOC, NCAM1, ANKRD37, SLC25A29, RAB23, SIRAL2, ACOT7, CSRP2, CLCN6, ZNF433, CYP27B1, CX3CL1, SLC6A12, LMCD1, TXN, HPS5, AP3M2, SPINT2, FBXO30, ESPNL, ZDHHC18, HLA-DRB1, HIVEP1, SH3BP4, CALCRL, PC, PLEKHG1, TUBB6, F11R, NFKB1, P3H2, NOS2, OSBPL9, NR2C1, KLHL5, SH3RF2, CGN, RASSF7, THSD1, FBL, SLC7A1, PLD2, RAB21, POMGNT1, EIF6, MELK, FSCN1, TUBB4B, OSTF1

Column: mmc1.xlsx-human_SIG-SK_CD141high_DDC_A
Caption: Supplementary material
Genes (349): ORAI1, HLA-DRB3, SH3RF2, WASL, GPBP1, TXN, H2AC20, ROBO1, FGD6, LRRC32, ZNF250, PLEKHF1, DHCR24, TLE3, SNN, TRIB3, WHAMM, NCK2, DHRS3, INF2, PTCHD1, TUBB, ADM2, PHF13, HLA-DQB1, ZNF296, CHD6, PHLPP2, PLXNA1, HCN3, DNAJB9, RNF19A, CTNND2, GCNT2, GDPD5, MMP25, HNRNPC, CTLA4, ST7, DHRS13, RGS11, ITPR1, CD274, YBX3, TEX11, ZER1, SLC16A9, WEE1, EFCAB3, CADM1, AFDN, TMEM88, SIK1, PTGES2, CCNG2, HFE, COMMD5, SLC30A3, CALCRL, DUSP2, IL12B, IGSF3, MAFF, AKAP13, PPRC1, TENT5C, PNMA1, MAP2K4, BMF, EFNB2, IWS1, ZBTB32, MVB12B, TMEM123, SMARCA5, UAP1, RMND5A, HABP4, GRHL1, HLA-A, TXNL1, DBNDD1, TGFBR1, ACHE, CFB, HSPA4, IDO2, UCN2, PTMS, RIPK2, TUFT1, LGALSL, MARCKSL1, HCAR1, SERPINB8, HES5, HLA-DQA1, PLEC, RAB3IP, PAQR3, DAXX, FOXD4, LARP1B, FBXO17, ST3GAL5, HLA-DRB4, CLCN6, NELFB, KDELR2, TJP2, CTTNBP2NL, EZH2, ITSN2, PPA1, ZNF366, HLA-DOB, GCSAM, CTXN1, INSM2, MACROH2A2, DUSP10, ARL5B, SBF2, P2RY10, MYC, APOLD1, SRXN1, GNAO1, HES6, OSBPL3, GCLM, CTSG, PELI1, TCFL5, TCEAL5, NIN, PLAAT3, RAB12, TOP2A, TTF2, CSNK2A2, TNFRSF11A, SGO1, EIF5B, WDR33, AUH, ERRFI1, SLC37A1, MACO1, SH2D3A, NIBAN1, ATF3, CD84, GPC4, BID, IRAK2, CD55, SAT2, AHNAK, ERGIC1, MAP4K4, BCL2L1, CMTM6, RND1, NES, NOXO1, MSRB1, ARHGAP31, CD58, TP53BP2, KIF2A, RAPH1, ATP7B, PRODH, NKX3-1, ZBTB5, RAP1GAP, SIAH2, JAZF1, ULBP1, MPP3, CD40, MEX3C, TACSTD2, RELB, HLA-DPA1, DNAI3, OXCT2, SDHA, PICALM, ARHGEF35, ANKMY2, CDK6, PHLDA3, FOXD4L1, DENND4A, ARF4, VAC14, CAMK2D, TMEM120A, PTPN2, BLTP3B, NUP62, H3C4, TLCD3A, KCNN1, ZNF625, MELTF, CAV1, TXNDC11, NKD2, ABCG1, TMEM132E, CLIP2, NFKB2, B4GALT4, TMEM39A, TBC1D8, MACF1, TBC1D4, ETV6, CHD7, HLA-DPB1, CLDN1, APOL2, SEC63, AHCTF1, NR4A2, CD200, BTBD3, CLIC2, CDC42BPA, SMAD7, RPS27L, NKX6-2, VASN, JADE3, GEMIN4, ACP6, ATP1A1, COL7A1, CDH2, CRACD, SLC25A29, RHBDF1, GABPB2, CCSER2, PNMA2, GPER1, GCLC, NTF3, TTLL7, CYB5A, TMPRSS2, BRPF3, OTULIN, JAG2, TRAF6, KEAP1, NETO2, PPP1R14C, KDM6B, BAIAP2L1, BCAS1, VMO1, ECE1, HBA2, CAMSAP1, MOB1A, HLA-G, CASZ1, YWHAQ, H2AJ, NUAK2, CD8A, RAB11FIP1, APOL1, GSTM1, TNFSF9, MTHFD2, ICOSLG, SGK3, NDEL1, TWSG1, PPY, TUBB3, MTHFR, TPD52, ATG3, ITPR3, KLF6, CBX4, CD86, FBXO30, NXT1, GSTM4, PLCD1, NFKBID, SLC27A3, STX3, SPRED2, RAB29, GRB10, ADCY9, CDC20B, SEMA7A, LONRF1, CD80, DGKH, CDC20, PIK3C2B, PLEKHB2, GSTM2, HLA-F, ZBTB21, LAG3, RAB8B, TXNRD1, TFG, CRIP2, PODXL, SLC9A7, NCOA7, ESAM, PTPRK, UBALD2, CDR2, HLA-B, NRXN2, CCL19, SYNGR2, BAMBI, UVRAG, IL27, STARD8, ATL3, MTMR4, BMP1, CCN2, ZFPM1, THRB, RANGAP1, AEN, TAP1, RAB30, PIM3, IMPDH2, XCR1, BTN2A2

Column: mmc1.xlsx-human_SIG-BD_CD141high_DC
Caption: Supplementary material
Genes (208): SHTN1, BUD23, CYB5R3, PIPOX, CDH2, BIVM, GPER1, PNLDC1, SHE, GRAP2, LRBA, BTLA, CAMK2D, DENND2B, AP3M2, CDCA7, PAQR8, VPS37D, ZBED3, OSBPL9, KIF16B, PAFAH1B3, AIM2, GINS2, SLC66A1, CCND1, MYLK, UNG, PIGZ, CHN2, ACTRT3, TMEM14A, KLHL22, HACD2, GCSAM, SOX12, CLEC1A, PLXNA1, LYRM4, CD38, FAH, DPY19L2, PRKCZ, KDSR, PLEKHA6, DLG3, VAV3, ERMP1, APOL1, ENOX1, FARS2, THEM4, PLK2, NEGR1, TPMT, SH3RF2, BCAR3, FHIP1B, MYC, RASGRP3, TGM5, MTRR, ZNF662, GRAMD2A, FUT8, TMEM97, TOX, CAMP, SNX3, PATJ, SEMA4F, RAB7B, FAM149A, OSBP2, SLAMF8, DOCK7, P2RY6, CPNE3, MND1, CAPN12, ASB2, RAB11FIP4, STX3, GPT2, PPM1M, SLAMF7, DCLRE1A, PEX26, ACP6, ST7, KIT, FCRL6, ZNF462, HMGA1, TEX11, EIF5B, HOXA9, SLC16A9, CSRP1, MACROH2A2, NSMAF, ADGRG6, MNS1, CLSTN2, PPY, BATF3, NLRP4, PLXNB1, VAC14, CCR9, ISYNA1, CADM1, LZTFL1, IDO2, FKBP1B, ADORA2B, LRRCC1, KLHL5, NMNAT3, SPRY2, GPRIN3, DBN1, CLNK, HLA-DPB1, ZNF215, PLCD1, POLA2, AGGF1, OSBPL3, FLT3, SSPN, HYAL3, PKP2, COL4A4, AMY1B, CCDC62, MCUR1, DPP4, ARHGEF35, NCALD, ZNF232, TLR10, DHRS3, PTK2, APOL3, RAB32, SNX22, DNAJC15, GNAZ, TSPAN2, DHCR24, ENPP3, SLC25A17, TACSTD2, ASAP1, HLA-DOB, LPAR5, EEIG1, TRIB3, KIF11, TCEAL3, TLR3, CTPS2, SLC46A3, AGPAT1, TMEM237, MARVELD3, P2RY1, TSPOAP1, HOXA5, WASF3, ZNF285, PPM1H, PARP3, WDR41, ENPP1, ADAD2, CLCN4, MESP1, HSDL2, BIK, CDC45, PARM1, PTCD2, ARL5A, NPM3, PLCH2, SMPDL3B, SLFN13, PTPN22, SMO, MPP3, GYPC, PCBP4, SENP8, LIMA1, ELOVL5, KATNA1, ERAP2, CTNND2, RAB29, CLEC9A, KLRG1, ROBO1, RGS10, PAICS, HDAC9, CYP2E1

Column: mmc1.xlsx-human_SIG-Mo_Mac_vs_DC
Caption: Supplementary material
Genes (356): VNN2, TESC, MINDY1, CCL8, OLFML2B, NPTN, S100A9, IFITM3, RIN2, TCIRG1, SLC7A7, PLAAT4, CITED2, SYT17, KLHDC8B, LRP3, MYO7A, CALML4, CCL3L3, RHOB, HSPA6, PRR5, TSC22D3, EIF4E3, ALDH3B1, C2CD5, CA12, EPOR, OTOF, STK26, CD93, SLC22A15, FOLR2, CPEB3, KIR2DL3, C1QC, RNF112, SLCO2B1, S1PR3, OLIG1, WSB1, SLA, RRAS, GCH1, AGTRAP, ADGRE2, TIMP2, RSAD2, LILRA5, ARAP3, CCL4L2, TMEM26, C5AR2, SLC49A4, TMTC1, ITGAM, WDFY1, TSHZ3, BRSK1, PDPN, CTSA, RAB37, SIGLEC1, FOLR3, HOMER3, ADRB2, STC1, OSCAR, SLC22A4, ADAM10, FCER1G, MYOF, FCGR3A, LIPA, PIK3IP1, TMEM205, NOTCH2, MT2A, FCGR1A, MEFV, TLR4, RUSC2, HK3, HERC6, PRUNE2, EPHB2, TLR1, MAN1C1, SH2D1B, NR1H3, PLD1, S100P, CSF1R, FCHO2, IRS2, FNIP1, FAM110B, EXO5, LOXL3, NPL, TNFSF10, TUBA4A, FGR, GIMAP8, SIGLEC16, CD209, PLSCR1, CCL18, MTARC1, NEURL1, FPR2, HPSE, CCL2, RXRA, MERTK, MS4A4A, THAP10, ANKRD33, LPL, L1TD1, LMO2, CD300LF, RASA3, MAFB, CTSL, C1QA, GNS, RAB27A, FCN1, MS4A7, KNDC1, PLAUR, ACP2, CTSS, RENBP, HNMT, HPCAL1, MAP2K3, FRAT1, GRK5, CLEC7A, FBXL5, TNFAIP6, MSR1, WLS, SELENOP, TUT7, VCAN, SPRED1, CLIP4, RAB24, ARAP1, VSTM1, VAMP5, IFIT1, GLIS3, SIGLEC9, VNN1, ATG16L2, FYB1, C3AR1, PRNP, MCOLN1, GIMAP2, BIN2, CD163, FCGR3B, COQ10A, SNX10, ATP6AP2, MLKL, BST1, TBC1D2, FCGR2A, ADAMTSL4, PROK2, SERPINA1, HEY1, MAF, MS4A14, GRK6, SSH2, FXYD6, COQ2, IL24, MARCO, LAPTM5, TDRD9, IFIT3, GIMAP6, ALDH1A1, KLHL18, TSPAN14, LTA4H, KIAA0513, IL1RN, DPEP2, ADGRE3, FCGR2C, DICER1, STAB1, RBP7, SMPDL3A, RCSD1, PECAM1, SLC31A2, SCPEP1, ZC2HC1A, TLR2, RTN3, ICAM2, ADM, CYP1B1, HSBP1, MINDY4, MEI1, ABCC3, CPM, SLC16A6, PGA3, PLIN2, RNF213, GBP4, EGR2, MIDN, TAGLN, GBA1, CDKN1C, SIRPB1, CLEC12A, C2, RNF175, CYP4F22, GIMAP4, CXCL10, SORT1, TTYH3, SULT1A1, TLR6, IQCK, GIMAP7, FPR1, DOK3, CASP5, MUCL1, RIN1, CCL13, CRISPLD2, CXCL5, PILRA, RNF149, IFITM2, CCL3, ZFP36L2, PPP2R5A, LRRC25, CNIH4, NCF4, C5AR1, CASP4, TREM1, SASH1, CD68, EGR3, SLC25A37, HTRA1, GBP5, S100A8, FTL, SLC11A1, ADA2, KLF2, STS, SOD2, SLC46A2, CNEP1R1, LILRA2, IKBKE, DNASE2, MPP1, TAGAP, OSBPL5, HAL, GDAP2, ADGRE1, CDH23, CFD, CD14, MT1H, EGR1, CD79B, IRAK3, CYP27A1, TMEM176A, PGA5, ITSN1, PTPN13, GIMAP5, SUCLG2, GPBAR1, CTSD, PYGL, FBN2, C1QB, BEST1, PIK3AP1, CDA, PDK4, SLC45A4, CH25H, TMBIM1, LILRB5, RNF13, ANKFY1, ATP6V0C, DMXL2, CCR1, IFIT2, KIR2DL4, PLPPR2, NCF2, RRP12, RNASE1, PGBD5, CLEC5A, PCDH12, DUSP6, ADAMDEC1, CXCL6, S100A12, GNLY, CEPT1, FGD3, SPATA6, CCL3L1, GPNMB, SOWAHC, ARHGEF3, CKAP4, ITLN1, AIF1, TM9SF4, GOLM1, CDCP1, FBLN1, APBB3, TMEM176B, GIMAP1, CEBPB, SLC36A1, TBXAS1, PMP22, CD163L1, SERPINB2, GBP2, LRP1

Column: mmc1.xlsx-human_SIG-BD_cMo
Caption: Supplementary material
Genes (122): KCNE3, AGTRAP, HAL, GBP5, TMEM176A, P2RY13, FOLR3, CYP1B1, PDE3B, STS, BST1, PPARGC1A, FCN1, GCA, HBD, ASGR1, FXYD6, TDRD9, ALDH1A1, NHS, CSF3R, BPI, ABHD5, F5, EIF4E3, CSTA, KCNJ15, FCGR1A, F2RL1, ECHDC3, CHST13, SCPEP1, SLC16A5, KIAA0319L, SLC22A15, YIPF4, EXO5, HPSE, PLXDC2, FMO5, VCAN, RAB27A, VSTM1, CYP27A1, IRS2, FAM13A, CLEC4D, ANG, PRUNE2, TMEM121B, LRP3, MEGF9, RTN3, MINDY1, OLIG1, S100A9, RNASE4, MNDA, PCSK5, ADAMTSL4, FRAT2, PYGL, COQ10A, HK3, CMTM2, PROK2, SLC46A2, SLC22A16, GIMAP1, SLC31A2, SHROOM1, TSHZ3, PTAFR, PRAM1, OTOF, GIMAP7, HNMT, SMARCD3, TMEM71, AOAH, RNASE2, GOLM1, KLF11, SIRPB1, TREM1, MLKL, TMEM91, CLEC12A, DNAAF11, PSRC1, TRIM7, S1PR3, TMEM176B, S100A12, SGK1, CKAP4, SNTB1, CRISPLD2, SPOCK1, GIMAP6, HP, PLEKHG3, S100A8, NFE2, MTARC1, FBXL5, APLP2, LIN7A, NLRP12, FPR2, ASGR2, PLCB1, CDA, SLC22A4, PADI4, FBN2, KIAA0513, NTSR1, VNN2, MEI1, CATSPER1, S100P

Column: mmc1.xlsx-human_SIG-BD_ncMo
Caption: Supplementary material
Genes (173): KCTD15, ZC2HC1A, CYP4F22, ICAM2, CLEC4F, ADGRG1, PTPN13, WARS1, DNASE2, SCGB3A2, SCGB3A1, CX3CR1, GBP2, GSTA4, IFIT3, IFITM3, USP47, KIF21B, SLC18A1, DPEP3, GZMA, GIMAP7, KIR2DL3, KNDC1, MTSS1, RAB37, SLC46A2, PIK3IP1, LTA, PRAM1, HEY1, LILRB2, IL2RB, GOLM1, OLIG1, YIF1B, SSH2, KLF3, PGBD5, TAGLN, GIMAP1, SPATA6, GNLY, ADGRE2, PLAAT4, SFTPD, PLAGL2, OPRL1, PAG1, FCGR3A, TUT7, MECOM, HECW2, LOXL3, XPNPEP2, PWWP2B, ARRB1, LPAR2, NFKBIZ, CFD, RIN1, GNG2, KLRB1, SPAG1, FAM110A, RYBP, ICAM4, SLC31A2, CEACAM1, IFITM2, LYPD2, LYPD1, CDKN1C, TESMIN, UTY, TNFRSF8, GIMAP6, SVIL, MS4A14, CCDC34, RRAS, HECA, ADGRE3, KIR2DL4, ZNF350, TPPP3, LRRC25, SH2D1B, HK3, STK38, CASP5, KLRD1, PCDH12, SLC5A10, KIAA0513, RIPOR2, GBP1, TIAM2, NEURL1, ADAM10, TSPAN14, KCNJ2, KREMEN2, TSKS, STS, RBBP8, CDH23, CLEC12A, SIGLEC10, IFITM1, GPBAR1, ITLN1, ABI3, BCL2A1, ADGRE1, CEACAM3, FCGR3B, NAALAD2, AQP12A, PRR5, SLC7A7, SYNC, SLC8A1, CD79B, IQCK, SYT17, EOMES, GBP5, PLPPR4, CD160, TRNP1, CALML4, PTGDR2, TMTC1, FGFBP2, VSTM1, SBK1, PHF19, SLITRK4, GRK6, POFUT1, FOXC2, FGFRL1, ADH4, PRF1, L1TD1, ADAMTSL4, SPN, MS4A7, CABP4, LST1, OSGIN1, BIN2, PDE3B, CCNE1, ZBTB4, S1PR5, TESC, RELT, CDC42EP4, WWP2, CD247, GBP4, PSTPIP2, TCF7L2, ELF5, ZNF217, SLC2A6, RAP1B, ISL2, RGL4, PALM, CKB

Column: mmc1.xlsx-human_SIG-SK_CD14__DMP
Caption: Supplementary material
Genes (125): RGL1, MPHOSPH6, ECM1, SLC11A2, SPRY4, EGR1, PPARD, IL36G, CLEC7A, PLEKHO2, SAMHD1, PMP22, GPNMB, CR1, TOMM40L, APBB3, TSC22D4, CD209, PLAUR, IL24, SYK, CTSB, LIPN, DNMT1, TNFSF8, MCOLN1, HIP1, IL6, ACSL1, RBP1, CH25H, AKR1B1, HSPA6, ERCC1, DUSP4, ARHGAP9, SERPINA1, DNAJC3, TNFAIP6, OLFML2B, SGMS1, BAALC, SELENOP, FBP1, AIF1, HNMT, TM4SF19, MAF, SLC12A6, SLC7A8, PPBP, VNN2, CYBA, FCGR2C, TMEM119, MMP1, CCL13, TREM2, ADAMDEC1, CDCP1, GGT5, GPR84, FCAR, PLSCR1, IL19, CLGN, ZSWIM4, CXCL1, CCL4L1, STEAP3, FLCN, INSIG2, LILRB5, CLEC4A, IL18BP, APOA2, HCST, PIK3AP1, SPN, CTSL, SGPP2, CCL3L3, HK1, CCL5, RNASE1, SLC11A1, HBEGF, OSM, DYRK3, NCF4, PDXK, MUCL1, ARMC10, SLCO2B1, ACKR3, CCL3L1, NT5E, SLC1A3, CCL2, IL1A, PLAU, TMEM236, RAC2, C1QC, DUSP6, MSR1, HK2, SIGLEC9, PLA2G7, HM13, VSIG4, CCR1, AP2S1, MMP3, IVNS1ABP, PLIN2, FCGR2A, SERPINB2, LAPTM5, VAV3, HIF1A, AP1B1, MT1H, MET, TFAP2C

Column: mmc1.xlsx-human_SIG-SK_Mac
Caption: Supplementary material
Genes (88): MT1X, TMEM64, PRB3, ANK2, LPL, HSD17B14, BBS5, ANTXR1, EIF2AK2, APOE, IFI16, IGF1, EMCN, SLC16A6, PYCARD, HS3ST2, BNC2, ITPKB, CCL8, ESM1, ZNF365, DHRS9, KCNJ5, IFI44, PRRG1, LYVE1, COL15A1, PSAP, CAPZA2, SLA, DIP2C, FUCA2, DENND4C, CCNH, ITM2A, HOXD1, TIMP2, ADAMTS9, CCL4L2, XIRP1, PROS1, MAT2A, RND3, SACK1C, GPR34, TFEC, ID4, RGS5, MX2, RSAD2, CMTR2, AKR1C1, NHLRC3, NCEH1, CCL18, RHOBTB1, FGF13, SNX10, UBC, SMAD9, NFIA, NUPR1, WLS, DIO2, MS4A4A, PPP1R3C, S100A4, ARL4D, CCL15, STARD5, CXCL12, ABLIM3, PIK3R1, SLC16A1, OAS2, FABP3, MFSD1, FYB1, CCL23, LARGE1, SHMT1, HSPA6, PPIC, COMMD10, PLPP3, MAMDC2, SAA1, SLC2A13

Column: mmc1.xlsx-human_SIG-BD_intMo
Caption: Supplementary material
Genes (92): CASP5, GBP4, ADAMTSL4, RYBP, GBP2, SIGLEC10, GRIN3A, YIF1B, ACOX2, GIMAP7, NEURL1, FCN1, OLIG1, MINDY4, GPBAR1, SFTPD, SIGLEC16, CDH23, SLC31A2, TMEM176A, TIAM2, IFITM3, TM2D3, ULK2, PSTPIP2, SLC18A1, GBP1, BATF2, BMP1, COQ10A, ASGR1, NLRC4, STS, BIN2, SCPEP1, PGBD5, CDA, HK3, LST1, PRAM1, PLAGL2, LOXL3, AGPAT3, MERTK, KLF11, ARRB1, POFUT1, ABI3, RAB37, TAGLN, FCGR3B, CDC42EP2, IFITM1, ITLN1, VSTM1, KIAA0513, APOBEC3A, OLFM1, TMEM176B, WDFY1, SLC46A2, MTSS1, P2RY2, RNF213, IFI30, HBD, SLC7A7, KLHDC8B, GIMAP1, ADGRE3, TCF7L2, TESC, RRAS, ADGRE1, WARS1, TNFSF10, SLC29A4, SSH2, CD79B, CLEC12A, TMTC1, EXO5, CALML4, PTPN13, CYP4F22, ZNF217, TSPAN14, GIMAP6, CX3CR1, LILRB2, PLAAT4, GBP5

Column: mmc1.xlsx-human_SIG-SK_CD1c__DDC
Caption: Supplementary material
Genes (143): RFX2, TFPI, IL4R, PRKCH, SEMA6B, SPEF2, LILRA3, CEP112, CLDN12, AHRR, MSI2, LRG1, KCNK13, TFRC, SDC2, TNNT2, AARS2, PSMC1, MR1, MAOA, S100A3, ARMCX2, CD1B, MUC1, GNA12, SPP1, UNC45A, LAMC2, ANKRD28, ITGA9, SLCO4A1, CSRP2, TUBAL3, XKR8, ALDH1A2, ESPNL, SELENOM, TSKU, ARL8B, GCKR, A2M, CACNB3, RASD2, RAB11FIP5, HLX, PITX1, MSLN, KCNQ3, TRIM6-TRIM34, ITK, PFKP, KIF3B, GLS, LHX2, CIAO2B, ESPL1, ALPK2, GSDMB, CXCL8, BMP6, COL5A1, SCIN, ARG2, HPGD, SMOX, TGM2, MAP3K13, TGFA, ADARB1, NQO2, PTGER3, CYP4B1, KCNE5, KMT2E, VEGFA, SLC2A5, RHBDF2, UTS2, TNFRSF6B, ANGPTL4, PRRG2, DNAJB6, HACL1, SLC9D1, FOXC1, WBP2, YPEL4, TCEA2, SDS, TOB1, SLC25A24, ITGAV, SAMSN1, ZFHX2, NQO1, MAMLD1, PKIB, DDIT4L, SYTL2, SLC5A3, OAT, MMP10, CD1E, GCGR, REP15, FABP5, LAMB3, ZBTB17, PTPRF, IL23A, APOO, PPFIBP1, TMEM217, S100A11, TMPRSS11D, SOBP, CYGB, NEK6, TRAF3IP2, ALAS1, CRADD, HSPA4L, XYLT2, ABHD8, CXCR5, GNG4, SLC25A19, VPS8, NDRG1, PPP4R4, TSHZ2, SLC44A1, ABHD12, G0S2, ADCY6, GPRC5A, PAPSS2, GPN2, GRAMD1A, CHST1, ALDOC, ARHGAP10, THSD1

Column: mmc1.xlsx-human_SIG-BD_CD1c__DC
Caption: Supplementary material
Genes (32): CD1E, CD69, ATP1B1, CLEC10A, IL13RA1, TRIB2, CNTNAP2, CCNB2, CACNA2D3, GALM, CD6, ARHGAP26, FBLN2, FCGR2B, LRP1B, GAS2L3, RBM14, BACH2, FCER1A, CCND2, CD2, RTN1, MYO1A, FZD2, ABCF2, ENHO, OLFML2A, CD1C, DEPTOR, TXNL4A, CCR6, GANC

Column: mmc1.xlsx-human_SIG-SK_CD141__DDC_B
Caption: Supplementary material
Genes (285): TACC2, CDH4, GEM, MUC5B, EPB41L4B, CD27, MGAT5B, SRA1, PKP3, BAGE, EXD3, PDGFB, KCNN3, FBXO9, MAPK8IP3, SLC51B, ROBO4, ACTN2, OMG, PML, BRINP3, KRTAP10-9, TMSB4X, VCX3B, ACAN, SCN5A, CA3, NRXN3, IGDCC4, NMRK2, BCL7A, TMEM45B, PTGER3, COL9A3, AHSG, COX6B2, TECTA, ALDH3B2, AKR1C4, NOVA2, POFUT1, ABCC6, ITGB5, OR2L8, ZGPAT, MSH5, SV2C, IL16, SPZ1, PSMD4, SNED1, ACE, SPRN, POLL, KRTAP9-4, TG, OR5L1, PTPRH, JADE2, SCRT1, GPR26, DEFA1B, UNC45A, PCDHA3, OR2J3, DNAJC28, ADAMTSL1, TCF12, BTBD17, KRTAP21-1, CNOT6, CSF3, RAB43, TMEM191B, HERC4, JRK, PEMT, PHKG1, AR, PNLIP, MAGEA6, MS4A13, DEAF1, SLC7A8, LAX1, NMBR, SLC18A3, EMILIN3, MAD1L1, UBASH3A, CALR3, IFNA16, HIP1R, ABHD2, DPY19L3, ZDHHC11, LPAR4, IRX3, ZC3H14, CPO, BTG4, SLC16A8, OR4C46, TNNC2, OR6S1, VCX3A, CLDN10, MDH1B, TYSND1, CST5, HSFY2, PRMT1, OR4C16, KRTAP9-8, HM13, ITGB1, FERD3L, GTF2A1L, FXYD4, HYDIN, CHRND, GOLM1, GJA8, GRIK1, TEX10, SYN2, BGLAP, TNS2, KCNMB2, POTEF, TRIM5, GJC3, ZWINT, PDGFA, CASP12, LEP, ABCC11, DRC3, HIF3A, TOMM20L, SLC35G5, LLGL2, UHRF1, CMYA5, GALK2, ADIG, CXXC4, DENND2B, ARHGEF7, TP53TG3, CYP2D6, CCN6, PCDHA13, GPC5, BDNF, WHR1, GLP1R, BHMT2, FGF12, PDYN, DLX3, PDZD2, FFAR1, PER2, HMGCLL1, TBX1, LYNX1, ATP2A1, KIAA1755, GKN1, KIR2DS5, MGAM, TMEM170A, PLEKHN1, ATP1A2, HK1, RBM19, KRTAP1-3, CELSR2, CIB3, GRM4, PROZ, TAF5, KCNIP2, PAX3, SLC25A21, LHB, RALGDS, NR0B2, TMEM67, IRX5, SLC26A7, ZNF829, FGF14, BCHE, ZBTB12, WFDC10B, KRTAP19-4, MMEL1, LIMS2, SPAG11B, SGCZ, KRT33B, POTEG, USP17L2, ADGRA3, TRAIP, PDIA2, IGFBP2, OGFR, HOOK1, WDR38, WDR72, AGBL1, CCNB1IP1, MEN1, SLC25A3, SULT1C4, HPS4, CYP39A1, VCX, ARID3C, CYP2F1, HLTF, SAMD5, WDR93, OR56A4, EPHA10, MAN1A2, WDR45, PAX9, REEP2, EIF4EBP1, EPHA6, OR52L1, IHH, TRAF7, ATG9A, CACNB2, ANKS3, SHH, MEIS2, ELFN2, GGTLC1, FBXO17, HYAL4, TMC8, GAGE6, SLC6A4, OR6C3, DDI2, AGGF1, OR2M3, CD79A, MTMR14, COL4A6, SCAND3, LCK, MASP1, G6PC2, TNRC6A, CNIH3, VWA1, ATP7B, EEF2KMT, AKR7A3, ARHGEF15, SH3TC2, DNMT3B, OR51Q1, TADA3, KLHL34, SHC4, CRYBA4, GPR119, HBG1, PANK2, GAGE1, GJB5, KLK12, ATP8B1, ZYG11A, TRADD, OR5L2, F2R

Column: mmc1.xlsx-human_SIG-TRAFFICKING_AND_PROCESSING_OF_ENDOSOMAL_TLR; mmc1.xlsx-murine_SIG-TRAFFICKING_AND_PROCESSING_OF_ENDOSOMAL_TLR
Caption: Supplementary material
Genes (12): CTSS, CNPY3, TLR8, TLR3, LGMN, TLR7, CTSB, CTSL, TLR9, CTSK, HSP90B1, UNC93B1

Column: mmc1.xlsx-human_SIG-TRAF6_MEDIATED_IRF7_ACTIVATION_IN_TLR7_8_OR_9_SIGNALING; mmc1.xlsx-murine_SIG-TRAF6_MEDIATED_IRF7_ACTIVATION_IN_TLR7_8_OR_9_SIGNALING
Caption: Supplementary material
Genes (10): TRAF6, UBE2N, PEDS1-UBE2V1, IRF7, MYD88, IRAK1, TLR9, TLR8, IRAK4, TLR7

Column: mmc1.xlsx-human_SIG-TRAF6_MEDIATED_INDUCTION_OF_NFKB_AND_MAP_KINASES_UPON_TLR7_8_OR_9_ACTIVATION; mmc1.xlsx-murine_SIG-TRAF6_MEDIATED_INDUCTION_OF_NFKB_AND_MAP_KINASES_UPON_TLR7_8_OR_9_ACTIVATION
Caption: Supplementary material
Genes (75): PPP2R1B, RPS6KA3, NFKB2, PPP2CB, MAPK3, TRAF6, RPS27A, TAB2, TAB1, SAA1, PPP2R1A, DUSP7, NFKBIA, HMGB1, DUSP3, TLR7, PPP2CA, MAPK8, PELI1, MAP2K4, ATF2, MYD88, MAPK1, MAPK11, UBA52, CDK1, MAP3K7, MAP2K2, CHUK, MAPK14, PEDS1-UBE2V1, ATF1, S100B, MAP2K1, MAP3K1, ELK1, CREB1, TAB3, IRAK2, RPS6KA5, MAP2K6, NFKBIB, NOD2, PELI2, PELI3, MAPKAPK2, MAPKAPK3, S100A12, TLR8, RIPK2, UBE2N, IRAK4, RELA, PPP2R5D, RPS6KA1, MAP2K7, DUSP4, RPS6KA2, AGER, MAPK10, DUSP6, MEF2A, MAPK7, TLR9, MEF2C, MAPK9, NOD1, MAP2K3, IKBKG, IRAK1, JUN, ECSIT, IKBKB, FOS, APP

Column: mmc1.xlsx-human_SIG-MAP_KINASE_ACTIVATION_IN_TLR_CASCADE; mmc1.xlsx-murine_SIG-MAP_KINASE_ACTIVATION_IN_TLR_CASCADE
Caption: Supplementary material
Genes (49): PPP2CA, TAB1, CDK1, MAP2K3, RPS6KA1, MAP2K6, JUN, PPP2R1B, NOD1, MEF2A, TAB3, MAPKAPK2, DUSP4, MAPK10, MAPK8, IRAK2, IRAK1, DUSP3, IKBKG, MAPK11, CREB1, MAPKAPK3, FOS, MAP2K4, ELK1, RPS6KA5, ATF1, MAPK14, TRAF6, RPS6KA3, DUSP6, MAPK9, MAP3K7, MAP2K2, PPP2CB, NOD2, DUSP7, MAP2K1, MEF2C, PPP2R5D, MAP2K7, PPP2R1A, MAPK7, TAB2, RPS6KA2, MAPK1, ATF2, RIPK2, MAPK3

Column: mmc1.xlsx-human_SIG-ACTIVATED_TLR4_SIGNALLING; mmc1.xlsx-murine_SIG-ACTIVATED_TLR4_SIGNALLING
Caption: Supplementary material
Genes (91): RELA, MAPK1, ATF2, TICAM2, IRAK4, TAB3, PELI1, PPP2CA, IKBKG, TLR2, IKBKB, TLR6, HMGB1, MAP2K6, MAP2K2, IRAK3, TLR1, TLR4, PPP2R1A, CREB1, MAPK10, TICAM1, SAA1, IRF7, TIRAP, TBK1, DUSP7, RPS6KA3, TAB1, MAP3K1, ELK1, MAPK7, IKBKE, IRAK1, MAPK9, PELI3, RPS6KA1, NFKB2, MAP2K1, MAP3K7, PPP2CB, MAPK8, CHUK, MAPK11, CD14, PPP2R1B, UBE2N, S100A12, SIGIRR, RIPK2, NFKBIA, PPP2R5D, UBA52, DUSP6, RIPK1, PEDS1-UBE2V1, S100B, CDK1, MAPK14, MEF2C, ATF1, TLR3, APP, MAPK3, TRAF3, BTK, MAPKAPK2, NOD2, NOD1, MEF2A, IRAK2, DUSP4, AGER, IRF3, TAB2, RPS27A, FOS, MAPKAPK3, DUSP3, PELI2, RPS6KA5, MAP2K7, MYD88, ECSIT, MAP2K3, NFKBIB, TRAF6, MAP2K4, RPS6KA2, LY96, JUN
